Paper: PMC12371059
Gene lists read by software from the paper's tables and supplementary files (Rummagene). Names were converted to human gene symbols, whatever the organism studied; row order is not kept.

Column: 41408_2025_1344_MOESM1_ESM.docx-2-Patients
Genes (11): BAX BCL2 CEBPA DNMT3A IDH1 IDH2 KIT KRAS NPM1 NRAS TP53
